Paper: PMC6916110
Gene lists read by software from the paper's tables and supplementary files (Rummagene). Names were converted to human gene symbols, whatever the organism studied; row order is not kept.

Column: 13148_2019_787_MOESM2_ESM.xlsx-Supp_Table_3-Hypermethylated_Genes
Caption: A correspondence analysis revealed a clear effect of T**2**  Additional file 2: Table S1. CpGs DS vs Ctrl. Table S2. DMR DS vs Ctrl. Table S3. This table is adapted from a gene list presented in Fig. 3c by Do et al. (2017). Table S4. DMR IQ- vs IQ+
Genes (24): ADAMTS10, BCL9L, CELSR3, CPT1B, CYTH2, DECR2, GLI4, HOXA4, LRRC14, LRRC24, MZF1, PCDHGA2, RFPL2, RUNX1, RYR1, SACK1H, TAPBP, TEX14, TNXB, UNC45A, VPS37B, WHR1, ZBTB22, ZNF837

Column: 13148_2019_Article_787.nxml--Gene
Caption: Next, we investigated the significant CpGs sites from the T**2**  List of differentially methylated CpGs with FDR-corrected p value < 0.05 in individuals who developed AD dementia in the AgeCoDe study. T2 is a comparison of AD patients (converters) vs controls (non-converters), whereas T1 is the same comparison before conversion to AD dementia. The 6 CpGs exhibiting a similar methylation change in DS and AD patients when compared to controls are highlighted in italic (LogFC: log2 fold change). Regulatory build is according to gene regulation data in EnsemblT2EPB42LYSTZNF337BRIX1MN1ADAM10ATL3CYP2W1
Genes (8): ADAM10, ATL3, BRIX1, CYP2W1, EPB42, LYST, MN1, ZNF337
